Paper: PMC6739739 (part 2 of 3)
Gene lists read by software from the paper's tables and supplementary files (Rummagene). Names were converted to human gene symbols, whatever the organism studied; row order is not kept.

Column: mmc5.xlsx-3_MSN40_HD_genes-geneName
Genes (1966): AARS1, AASDHPPT, AATF, ABCC4, ABCC5, ABHD14B, ABI1, ABI2, ABLIM1, ABRAXAS1, ACACA, ACADSB, ACADVL, ACAP3, ACAT2, ACBD3, ACBD6, ACOT7, ACP6, ACSF2, ACSL1, ACSL3, ACSL4, ACSS3, ACTG2, ACTR10, ACTR1B, ACVR2B, ACY1, ADAM11, ADAM8, ADAMTS10, ADAMTS15, ADAMTS4, ADAMTS6, ADAMTS7, ADARB2, ADCY1, ADCY3, ADCY7, ADCY8, ADCYAP1R1, ADD2, ADD3, ADGRG6, ADGRL3, ADHFE1, ADNP, ADO, ADRA2A, ADSS2, AFAP1L2, AGAP1, AGER, AGPAT4, AHCYL1, AHNAK, AK4, AKAP10, AKAP5, AKR1A1, AKR1B1, AKR1C2, AKT2, ALAD, ALCAM, ALDH1B1, ALDH3A2, ALDH9A1, ALG2, ALG9, AMBN, AMD1, AMER1, AMH, AMMECR1, AMOTL1, AMOTL2, ANAPC2, ANAPC7, ANGPTL2, ANKRD11, ANKRD46, ANKRD50, ANO3, ANO6, ANO8, ANXA2, ANXA6, AP1G2, AP1S2, AP3M2, AP4S1, APBB2, APC, APLP2, APMAP, APOBEC3C, APP, APPL2, ARF4, ARFGAP3, ARFGEF3, ARG2, ARGLU1, ARHGAP18, ARHGAP23, ARHGAP31, ARHGDIB, ARHGDIG, ARHGEF10, ARHGEF2, ARHGEF25, ARHGEF26, ARHGEF6, ARID1B, ARID3A, ARIH1, ARL16, ARL5B, ARL6IP1, ARMCX1, ARPP19, ARRDC4, ASB8, ASH2L, ASPM, ATAD1, ATAD2, ATAT1, ATCAY, ATF4, ATF6B, ATF7IP, ATG4C, ATP11C, ATP1A1, ATP1A2, ATP1A3, ATP1B1, ATP2A2, ATP2B3, ATP5F1B, ATP5MC1, ATP5MC2, ATP6AP1, ATP6AP2, ATP6V0A1, ATP6V0B, ATP6V1A, ATP6V1B2, ATP8A1, ATP9A, ATPSCKMT, ATRNL1, ATRX, AUTS2, AXL, AZIN1, B2M, B3GAT2, B4GALNT1, BAG5, BAIAP3, BARHL2, BAZ1A, BAZ2A, BBS1, BBS4, BBS9, BCAN, BCAP29, BCCIP, BCL2L11, BCL3, BCLAF1, BCOR, BDP1, BECN1, BEND7, BEX1, BEX2, BGN, BICD2, BIN1, BLCAP, BMP1, BOC, BPNT2, BRD2, BRD4, BRF2, BRIP1, BSCL2, BTBD6, BTG2, BTRC, BUB1B, BZW2, C11orf24, C17orf58, C19orf12, C19orf25, C1RL, C1orf174, C1orf21, C21orf58, C2orf68, C5orf63, C8orf33, CA12, CA2, CA9, CAB39L, CACNA2D1, CADM1, CADM3, CADPS, CALB1, CALCOCO1, CALM1, CALM2, CALR, CAMK1, CAMK2D, CAMK2N1, CAMK2N2, CAMKV, CAMTA1, CANX, CAPN1, CAPRIN2, CASK, CASP3, CASP6, CAT, CBFA2T2, CBS, CBX4, CBX8, CC2D2A, CCAR1, CCDC120, CCDC191, CCDC57, CCDC8, CCDC88C, CCN2, CCNB1, CCND2, CCNDBP1, CCNK, CCNT1, CCSER1, CCT4, CCT6A, CD164, CD200, CD24, CD37, CD63, CD81, CD99L2, CDC14B, CDC27, CDC42, CDC42EP2, CDC50A, CDC5L, CDH18, CDH22, CDH3, CDH7, CDH9, CDIPT, CDK10, CDK2AP1, CDK4, CDKL3, CDKN1C, CDO1, CDR2, CDR2L, CDT1, CEBPA, CELSR1, CEMIP2, CEP128, CFAP20, CFAP96, CFI, CFL1, CHAC1, CHD3, CHERP, CHL1, CHODL, CHP1, CHPF, CHRDL1, CHRNA3, CHRNB4, CHST3, CHST7, CIAO3, CIB1, CIBAR1, CISD2, CISD3, CITED1, CITED2, CKAP4, CKB, CLCN2, CLCN4, CLDN11, CLIP3, CLIP4, CLMN, CLN8, CLSPN, CLTB, CLU, CMIP, CMTM4, CNGA3, CNN2, CNOT6L, CNR1, CNRIP1, CNTN2, CNTNAP4, COA5, COA7, COL11A1, COL16A1, COL22A1, COL26A1, COL6A2, COL7A1, COL8A1, COLGALT2, COPG2, COPS3, COQ6, COQ8B, CORO2B, COTL1, COX11, CPEB4, CPSF1, CPSF3, CPT1A, CPT1C, CRABP2, CRB1, CRB2, CREB3, CREB3L1, CREBZF, CREM, CRIM1, CRISPLD2, CRKL, CRLF1, CRNKL1, CROCC, CROT, CRTAC1, CRY1, CSAD, CSNK1D, CSNK2A1, CSPG4, CSRNP1, CSRNP3, CSRP1, CTC1, CTNND2, CTSL, CTU2, CUL9, CUX2, CWF19L1, CXADR, CXCL16, CXXC4, CXXC5, CYP4V2, CYP4X1, CYP51A1, CYTH1, D2HGDH, DAAM1, DACH1, DACT1, DACT3, DAPK1, DAPK3, DAZAP2, DBN1, DBP, DCAF12, DCAF6, DCC, DCTN2, DCX, DCXR, DDAH1, DDI2, DDIT4L, DDX11, DDX25, DDX3X, DDX6, DEAF1, DECR1, DEK, DENND11, DENND6B, DENR, DERL1, DGKE, DHCR24, DHCR7, DHRS1, DHRS3, DHX36, DHX57, DIAPH1, DIO2, DIRAS3, DLG1, DMAP1, DNAI1, DNAJB1, DNAJB11, DNAJB5, DNAJB9, DNAJC12, DNAJC18, DNAJC3, DNAJC5, DNASE1L2, DNER, DNMT3B, DOCK11, DOCK4, DOK3, DOK6, DORIP1, DPF3, DPH6, DPP7, DPYSL2, DPYSL3, DPYSL4, DPYSL5, DRD1, DRD2, DSCAM, DSG2, DSTN, DTNA, DTX3L, DUSP1, DUSP16, DUSP23, DUSP4, DUSP6, DUSP8, DVL2, DYNC1LI1, DYRK3, DYRK4, DZIP1, EBF2, EBF3, EBNA1BP2, EBP, ECE1, ECE2, ECEL1, ECH1, ECI2, ECPAS, EDEM3, EDNRB, EEIG2, EFEMP2, EFHC1, EFHD1, EFNA5, EFNB2, EFR3A, EFS, EIF1, EIF1B, EIF2AK3, ELAVL1, ELAVL3, ELF4, ELN, ELOA, ELOVL4, ELOVL6, EML2, EML3, EMP1, EMP2, EMP3, ENC1, ENO1, ENSA, EOLA1, EOLA2, EPB41, EPB41L3, EPHB1, EPHX1, EPOP, EPOR, EPS15, EPS8, ERBB2, ERBIN, ERG28, ERMARD, ERRFI1, ERV3-1, ETS1, ETS2, ETV1, ETV5, EXD2, EXOSC10, EXT1, EXTL1, EZR, F11R, FAABTP, FAAH, FABP3, FADS1, FADS2, FADS3, FAIM2, FAM117B, FAM131B, FAM163B, FAM168B, FAM217B, FAM219A, FAM219B, FAM3C, FAM53C, FANCD2, FARP2, FARSB, FASN, FASTK, FAT3, FBF1, FBLN2, FBN2, FBXL16, FBXO21, FBXO32, FBXO34, FBXO44, FBXO45, FBXO5, FBXO8, FDFT1, FDPS, FEM1C, FERMT2, FEZ1, FGD1, FGD4, FGD5, FGF13, FGFR2, FGFR3, FHIP2B, FHOD1, FIGN, FIRRM, FKBP10, FKBP1B, FKBP3, FKBP4, FKRP, FLVCR1, FMN2, FMNL3, FOXK2, FOXN4, FOXP1, FOXP2, FOXP4, FPGT, FRAS1, FRAT1, FREM2, FRMD7, FSBP, FST, FTCD, FUT5, FXYD1, FXYD7, FZD2, G0S2, G3BP2, GAB2, GABBR1, GABRA3, GABRB3, GABRQ, GAL3ST4, GALNT1, GALNT2, GALNTL6, GALT, GAPDHS, GARRE1, GASK1B, GCLC, GCNT2, GDAP1L1, GDF1, GDF11, GGT1, GIGYF1, GIPR, GKAP1, GLG1, GLI3, GLI4, GLIS2, GM2A, GMIP, GMPR, GNAI1, GNAO1, GNAS, GNB1, GNB4, GNG11, GNG3, GNG4, GNL3, GNPAT, GOLGA1, GOLGA3, GOLPH3, GOLT1B, GOPC, GORASP2, GOSR2, GOT1, GPC1, GPCPD1, GPI, GPM6A, GPR107, GPR176, GPR39, GPR85, GPRASP1, GPRIN1, GPRIN3, GRAMD1C, GRID1, GRIPAP1, GRM1, GRM3, GSK3B, GSS, GSTK1, GSTM2, GSTO1, GSX2, GTF2A1, GTF2B, GTF2H4, GTPBP1, GULP1, GUSB, H1-0, H1-2, H2AC6, H2AZ1, H2BC21, H3-3B, H3C4, H6PD, HABP4, HACL2, HAGHL, HAS1, HBP1, HCCS, HCN4, HDAC1, HDAC10, HDAC4, HDAC5, HECA, HECW1, HELZ2, HEMK1, HENMT1, HEPH, HERC3, HERPUD1, HES7, HEXD, HEXIM1, HGSNAT, HHIPL1, HIPK1, HIPK3, HIVEP1, HIVEP2, HK1, HK2, HKDC1, HLA-B, HLA-DPB1, HLA-DQB1, HLCS, HMBS, HMG20B, HMGA2, HMGCL, HMGCR, HMGCS1, HNRNPD, HNRNPU, HOOK1, HPCAL1, HPS1, HRH2, HS1BP3, HS2ST1, HS3ST3B1, HS3ST4, HS6ST1, HSD17B12, HSD17B7, HSDL2, HSP90B1, HSPA4L, HSPA5, HSPA8, HSPA9, HSPB1, HSPB8, HTR2A, HTRA1, HYOU1, IARS1, ICA1, ICAM1, ID1, ID4, IDH3A, IDI1, IDS, IER5L, IFFO2, IFI44, IFI44L, IFNGR1, IFNLR1, IFT122, IFT172, IFT27, IGDCC3, IGDCC4, IGF1R, IGFBP3, IGLON5, IGSF3, IKBKE, IL11, IL11RA, IL17RC, IL17RD, IL1RAPL2, IL33, ILF3, IMPA2, IMPDH2, INA, INKA2, INPP5D, INPP5F, INPPL1, INSIG1, INSM1, INSYN2B, INTS6L, IQGAP2, IRAK2, IRAK4, IRF2BP2, IRF9, IRS1, IRS2, ISL1, ISLR2, ITGA10, ITGA11, ITGA5, ITIH4, ITM2B, ITM2C, ITPA, JAG1, JAK1, JAM3, JDP2, JMJD7, JMJD7-PLA2G4B, JPH1, JUND, JUP, KALRN, KAT2B, KAZALD1, KAZN, KBTBD4, KBTBD6, KBTBD7, KCNAB1, KCNC1, KCNC3, KCND2, KCNG1, KCNH1, KCNH8, KCNIP1, KCNIP2, KCNIP3, KCNJ3, KCNJ4, KCNK15, KCNK2, KCTD17, KDELR2, KHDRBS3, KIAA0232, KIAA0586, KIAA1217, KIAA1958, KIF18A, KIF1A, KIF26B, KIF9, KIN, KIT, KLC1, KLF3, KLF6, KLF7, KLHDC3, KLHDC8A, KLHL13, KLHL17, KLHL21, KNDC1, KPNA4, KREMEN1, KRT19, KRT8, L1CAM, L3MBTL1, L3MBTL2, LAMA3, LAMP2, LAMP5, LANCL2, LAPTM4A, LAPTM4B, LARGE1, LARP6, LASP1, LAT, LATS2, LBH, LCN9, LDB2, LDLR, LDLRAP1, LEF1, LENG8, LEPR, LGALS1, LGALSL, LGI1, LGI3, LGI4, LGR4, LHX2, LIMD2, LIME1, LIX1, LMAN1, LMCD1, LMO3, LMTK2, LONRF2, LPAR2, LPCAT2, LPIN1, LPP, LRATD2, LRBA, LRP10, LRP11, LRP4, LRRC1, LRRC10B, LRRC49, LRRC55, LRRC58, LRRC59, LRRC7, LRRC75A, LTBP4, LUC7L3, LVRN, LYPD1, LYPD6, LYRM7, LZTS3, MACROH2A2, MAD2L1, MAF1, MAFF, MAFG, MAFK, MAGEA4, MAGEE1, MAGEL2, MAMDC4, MANBA, MANF, MAP1LC3B, MAP3K21, MAP3K3, MAP3K9, MAP4K2, MAPK1, MAPK11, MAPK12, MAPK15, MAPK6, MAPK8IP2, MAPK8IP3, MAPKAP1, MAPKAPK3, MAPT, MARCKSL1, MARVELD1, MAST1, MATCAP1, MATR3, MAX, MBNL2, MBOAT1, MBP, MBTD1, MC1R, MCAM, MCL1, MCM3AP, MCM4, MCU, MCUB, MDGA1, MDGA2, MDH2, MDK, MED12L, MED13L, MEF2C, MEGF6, MELK, MEST, METTL17, METTL3, MFGE8, MFSD2A, MGAT3, MGAT4A, MGAT4C, MGAT5, MICAL1, MICALL1, MICALL2, MICB, MID2, MIDN, MKI67, MKRN1, MKS1, MMAA, MMP14, MMP15, MMP17, MMP2, MNAT1, MOCOS, MORC4, MORF4L1, MORF4L2, MOV10, MPI, MPP7, MPV17L2, MPZL1, MRC2, MRPS18A, MRPS18B, MRPS31, MSANTD1, MSH5, MSMO1, MSN, MTARC2, MTERF2, MTHFD1, MTHFD2, MTM1, MTMR11, MTMR9, MTSS1, MVK, MVP, MXD4, MYADM, MYBL2, MYC, MYCN, MYEF2, MYH10, MYLIP, MYLK3, MYO10, MYO5B, MYO5C, MYRIP, NAA15, NAA25, NAA30, NAA40, NACA, NACAD, NALCN, NALF1, NALF2, NAMPT, NAP1L2, NAP1L3, NAPEPLD, NAPRT, NAT9, NAV2, NCALD, NCAM1, NCEH1, NCK1, NCK2, NCOR2, NCR2, NCR3LG1, NDFIP1, NDOR1, NDRG1, NDRG2, NDST3, NDUFB8, NECAB1, NEDD4L, NEDD9, NEFL, NELL2, NEO1, NETO2, NEUROD1, NEUROG2, NFATC4, NFE2L1, NFIB, NFKBIA, NFKBIE, NFRKB, NFXL1, NGRN, NHLH1, NHLH2, NICN1, NIN, NIPAL1, NIPSNAP3A, NIT2, NKAIN1, NKAIN2, NKAIN4, NKAP, NLN, NMB, NMT1, NNT, NOLC1, NOTCH3, NOVA1, NOXRED1, NPAS2, NPAS3, NPC1, NPEPL1, NPEPPS, NPTN, NPTX1, NPTXR, NPVF, NPY1R, NQO1, NR1D2, NR2E1, NRBP2, NRG1, NRP2, NRXN1, NSDHL, NSMAF, NT5DC3, NTRK2, NUAK1, NUCB1, NUDC, NUDCD3, NUDT21, NUP35, NUP58, NUS1, NXN, NYAP1, NYNRIN, OAF, ODC1, ODF2, OFD1, OGG1, OLA1, OLFM1, OLFM2, OLFM3, ONECUT2, OPRL1, ORC4, OSBPL7, OSBPL8, OSGEP, OSGEPL1, OTX1, P2RY1, P3H3, P4HA2, P4HB, PABPC1, PACS1, PACSIN2, PAFAH1B2, PAG1, PAGR1, PAK1, PALM2AKAP2, PALM3, PALMD, PAM, PAN2, PANX2, PAQR6, PAQR9, PARD6B, PARM1, PARP14, PARP4, PARP9, PAX6, PBX1, PBXIP1, PCBP2, PCDH1, PCDH10, PCDH11X, PCDH17, PCDHA10, PCDHA11, PCDHA4, PCDHB15, PCDHGA1, PCDHGA2, PCDHGA3, PCDHGA8, PCDHGB1, PCDHGB5, PCED1A, PCMTD2, PCSK1, PCSK4, PDE1C, PDE2A, PDE4B, PDE4DIP, PDE6B, PDGFB, PDIA2, PDK1, PDK2, PDP2, PDYN, PDZD2, PDZD4, PEA15, PELI1, PER1, PERP, PES1, PFKFB2, PFKFB4, PFN2, PGAM1, PGAM2, PGAM5, PGAP4, PGGHG, PGRMC2, PHACTR3, PHC3, PHF1, PHF13, PHKA1, PHKA2, PHKB, PHYHIPL, PHYKPL, PID1, PIGA, PIGM, PIGZ, PIK3R1, PIM1, PIM3, PIPOX, PITHD1, PITPNB, PKIA, PKIB, PKM, PKNOX1, PKP4, PLA2G4B, PLA2G4C, PLA2R1, PLAA, PLAT, PLAUR, PLCB2, PLCB3, PLCD1, PLCE1, PLCG1, PLD2, PLEKHA2, PLEKHB2, PLIN3, PLPP3, PLPPR2, PLXNA3, PLXNA4, PLXND1, PMEL, PMP2, PMS1, PNMA2, PNPLA3, PNPO, POLR1B, POLR1E, POLR3D, POMT1, PON2, POPDC1, POU3F2, PPA1, PPARGC1A, PPAT, PPFIA2, PPFIBP1, PPIB, PPM1A, PPM1E, PPM1F, PPM1H, PPM1L, PPP1CA, PPP1R13L, PPP1R14C, PPP1R15A, PPP1R1B, PPP1R3F, PPP2CA, PPP2CB, PPP2R1A, PPP2R2B, PPP2R5A, PPP3CB, PPTC7, PRAG1, PRCP, PRDX3, PRDX4, PREX1, PREX2, PRICKLE2, PRKAB1, PRKAB2, PRKACB, PRKAR2A, PRKCA, PRKCE, PRKCG, PRKCI, PRKDC, PRKG1, PRKRA, PRMT2IP, PRMT6, PRNP, PRPF40B, PRPF8, PRR16, PRR36, PRRG1, PRSS53, PRTFDC1, PRUNE1, PRUNE2, PRX, PSAP, PSIP1, PSMA3, PSME2, PSME3, PSRC1, PTDSS1, PTH1R, PTH2R, PTK7, PTN, PTP4A1, PTP4A3, PTPDC1, PTPN1, PTPN5, PTPRH, PTPRJ, PTPRM, PTPRZ1, PUDP, PURA, PVR, PXDN, PXYLP1, PYROXD2, QKI, QPRT, RAB11FIP4, RAB13, RAB14, RAB21, RAB26, RAB30, RAB33A, RAB33B, RAB39B, RAB3B, RAB3C, RAB4A, RAB4B, RAB6A, RABL6, RAC1, RACGAP1, RAD50, RAD54B, RAI2, RALGAPA2, RAMP2, RANGAP1, RAPGEF1, RAPH1, RASA3, RASGRP1, RAVER2, RBBP7, RBFOX1, RBM11, RBM15, RBM20, RBMS3, RBMX, RCAN3, RCHY1, RCN3, RDH10, REC8, RECK, REEP1, REEP5, RELA, RELN, RFX4, RFX5, RGL2, RGL4, RGMA, RGS3, RHEB, RHOB, RHOG, RHOT2, RHOU, RHPN1, RIMOC1, RIMS2, RIOK1, RIOK3, RIPOR2, RLIM, RNASEK, RND2, RNF11, RNF112, RNF123, RNF149, RNF168, RNF207, RNF24, RNF38, RNF41, RNPC3, RNPS1, ROR2, RPA1, RPE, RPH3A, RPL12, RPL17, RPL18, RPL28, RPL37A, RPL7A, RPL8, RPLP0, RPLP2, RPN1, RPRM, RRP1B, RSPO3, RTN3, RTN4, RTTN, RUNX1T1, RUSC2, RYR1, RYR3, S1PR1, SACS, SAFB, SALL1, SAMD4A, SAR1A, SART1, SBDS, SBNO2, SC5D, SCAMP5, SCARA3, SCD, SCD5, SCG5, SCN3A, SCN3B, SCN4B, SCPEP1, SCRN3, SCUBE1, SCYL3, SDAD1, SDC2, SDCBP, SDE2, SDK2, SEC11C, SEC14L1, SEC14L2, SEC24A, SEC24C, SEC24D, SEC61A1, SEL1L3, SELENBP1, SELENOI, SEMA3A, SEMA4B, SEMA4F, SEMA5B, SEMA6A, SEPTIN3, SERINC1, SERP1, SERPINB6, SERPING1, SERTAD1, SESN2, SESTD1, SETBP1, SF3A3, SFRP1, SFXN5, SGSM2, SGSM3, SH2D3C, SH3BP2, SH3D19, SH3GLB1, SH3GLB2, SH3PXD2A, SHC1, SHC2, SHC3, SHISA2, SHISA5, SHISAL1, SHKBP1, SHMT1, SIGIRR, SIRPA, SIRT1, SIRT2, SKIL, SLC10A4, SLC13A4, SLC17A6, SLC19A2, SLC1A2, SLC1A3, SLC1A5, SLC20A1, SLC22A17, SLC24A3, SLC24A5, SLC25A25, SLC25A4, SLC27A2, SLC29A1, SLC2A12, SLC30A5, SLC31A1, SLC35A2, SLC35E2B, SLC37A3, SLC37A4, SLC38A6, SLC39A14, SLC39A4, SLC3A2, SLC41A1, SLC44A2, SLC45A4, SLC4A3, SLC4A4, SLC4A8, SLC67A1, SLC6A11, SLC6A15, SLC6A16, SLC6A8, SLC71A1, SLC7A1, SLC7A11, SLC7A5, SLCO1A2, SLCO1C1, SLCO4A1, SLITRK4, SLK, SMAD3, SMARCA2, SMG5, SMTNL2, SMURF1, SNED1, SNN, SNRK, SNRPN, SNTB1, SNX12, SNX22, SOCS4, SOCS5, SORBS1, SORCS1, SORCS2, SORD, SORL1, SOS2, SOX12, SOX13, SOX21, SOX5, SOX6, SOX8, SPARC, SPATA6, SPATS2, SPECC1, SPG7, SPIDR, SPIN1, SPIN4, SPINT2, SPNS2, SPOCK1, SPP1, SPRING1, SPRY1, SPSB1, SPTB, SPTBN1, SPTY2D1, SQLE, SRCIN1, SRPRB, SRR, SRRM1, SRRM4, SRRT, SRSF5, SRSF7, SRXN1, SSH2, SSR1, SSR4, SSX2IP, ST13, ST18, ST3GAL2, ST6GAL2, ST7, STAG1, STARD4, STARD5, STAT3, STIP1, STK17A, STK25, STK40, STMN2, STN1, STON1, STRAP, STS, STUB1, STX12, STX1A, STX5, STXBP6, SUGT1, SULF1, SULF2, SUMO3, SURF4, SUSD1, SUSD4, SV2A, SVIL, SYDE2, SYN1, SYP, SYT1, SYT11, SYT6, TACC1, TADA1, TAF1, TAF13, TAF4B, TAF5, TAF6L, TAFA5, TAGLN, TAGLN2, TARBP1, TBC1D15, TBC1D4, TBC1D9, TBCD, TBCE, TBKBP1, TBR1, TCEAL3, TCEAL5, TCEAL7, TCP1, TEAD2, TEAD3, TECTA, TEKT2, TEP1, TES, TEX15, TFB1M, TFDP1, TFE3, TFEB, TGFA, TGFBI, THBS2, THBS3, THOP1, THRB, THSD4, THSD7A, THY1, TIMP2, TLE1, TLN1, TMC3, TMED2, TMEM107, TMEM132B, TMEM132E, TMEM151A, TMEM170B, TMEM218, TMEM35A, TMEM42, TMEM59L, TMEM63A, TMEM80, TMEM9, TMEM94, TMF1, TMSB15A, TMUB1, TNC, TNFRSF10D, TNFRSF12A, TNFRSF19, TNFRSF21, TNFRSF25, TNIK, TNKS2, TNNI1, TNRC6B, TNRC6C, TNS2, TNXB, TOB1, TOM1L1, TOMM5, TOP3B, TOX, TP53I3, TPBG, TPM2, TPM3, TPST1, TRAF3, TRAF6, TRAIP, TRANK1, TRAPPC12, TRAPPC3, TRAPPC9, TRIM17, TRIM28, TRIM32, TRIM4, TRIM45, TRIM47, TRIM59, TRIM62, TRIM65, TRIM8, TRIP6, TRMT9B, TRPC6, TRPS1, TSC2, TSC22D2, TSLIG1, TSN, TSPAN11, TSPAN13, TSPAN2, TSPAN7, TSPO, TSPYL5, TTC14, TTC17, TTC31, TTC9C, TTLL9, TTPAL, TUBA1A, TUBB2A, TUBB2B, TUBB4A, TUFT1, TXLNG, TXNDC5, TXNIP, TYK2, TYSND1, UBE2D3, UBE2H, UBE2QL1, UBE2V1, UBE2Z, UBQLN1, UBTF, UBXN11, UBXN7, UCHL5, UGCG, UGGT2, ULK1, UNC5B, UNC5D, UPF3A, USP22, USP28, USP3, USP36, USP4, USP42, USP46, USP54, USP6NL, VAMP1, VCAM1, VCAN, VDAC1, VEGFB, VIM, VIP, VKORC1L1, VMA21, VPS13A, VPS13C, VPS28, VPS29, VPS37D, VPS41, VRK1, VSIG10L, VSNL1, VWA5B2, WASF1, WASF3, WDR31, WDR37, WDR45B, WDR6, WDR82, WDR90, WLS, WNK2, WRNIP1, WSCD1, WTIP, WWC1, XBP1, XPO1, XPO5, XPO7, XPR1, YAP1, YARS1, YKT6, YPEL2, YRDC, YWHAG, YWHAH, YWHAQ, ZBED6, ZBTB10, ZBTB11, ZBTB33, ZBTB43, ZCCHC12, ZCCHC2, ZDBF2, ZDHHC13, ZDHHC14, ZDHHC16, ZDHHC6, ZDHHC9, ZFAND5, ZFC3H1, ZFP36L1, ZFP62, ZFP90, ZFR, ZFYVE19, ZGLP1, ZGPAT, ZIC2, ZNF117, ZNF134, ZNF160, ZNF177, ZNF185, ZNF217, ZNF226, ZNF23, ZNF251, ZNF275, ZNF281, ZNF282, ZNF317, ZNF324, ZNF324B, ZNF334, ZNF345, ZNF44, ZNF488, ZNF493, ZNF503, ZNF506, ZNF529, ZNF558, ZNF597, ZNF615, ZNF619, ZNF627, ZNF649, ZNF688, ZNF692, ZNF737, ZNF770, ZNF83, ZSCAN12, ZSWIM5, ZWINT, ZZEF1

Column: mmc3.xlsx-2_MSN20_Arlotta-geneName
Caption: Ctip2 loss-of-function study in mouse striatum (Arlotta et al., 2008, Onorati et al., 2014) (**Table S2**)  Table S2. Summary of Striatal Gene Set, KEGG Gene Set, and IPA Canonical Pathway Enrichment Analysis of CTIP2KO DEGs, Related to Figures 2, 3, and S3
Genes (278): AFF2, ALCAM, ANK3, APBA1, ARF4, ARL4A, ARMCX2, ARX, AS3MT, B3GNT5, BAALC, BACH2, BAZ1B, BAZ2B, BCL2L11, BCL7C, BEX2, BICD1, BNIP3, CACNA2D2, CADPS, CALB2, CALD1, CAMTA1, CAP1, CAT, CBFA2T3, CBX5, CD44, CDH10, CDH2, CDH4, CELF2, CELF4, CEMIP2, CHD5, CHL1, CHST1, CLASP1, CLXN, CNOT6, CNTFR, COL11A1, COTL1, COX7C, COXFA4, CPE, CRIM1, CTSD, CUEDC1, CUL9, CUX2, CXXC5, CYB5B, DACT1, DCC, DCLK1, DCLK2, DDAH1, DLC1, DLK1, DLL1, DLX1, DLX2, DNAJC15, DNAJC2, DNAJC5, DNMT1, DPP10, DPYSL3, DTX4, DUSP3, DUSP4, DZIP3, EBF1, EFNB2, EIF1AX, EIF4G3, ELAVL4, ELF2, ENDOD1, EPHA5, EPHB2, ETNK1, FABP3, FAM13B, FAM32A, FAT4, FGF14, FHL2, FLRT1, FMR1, FNDC9, FRMD6, G2E3, G3BP2, GABRB2, GAD1, GAS1, GDAP1L1, GKAP1, GLS, GLUL, GNAI2, GNAO1, GNAQ, GPRASP3, GRIA1, H3-3B, HABP4, HAP1, HECTD2, HEXB, HIP1, HNRNPUL2, HSP90AA1, HSPA1A, HSPA1B, HSPH1, ID4, INA, ITGA3, KCNC4, KIF26B, KLF6, LAMP2, LARP1, LINGO1, LMO1, LPP, LYPLA1, MAFB, MAGEL2, MAP1B, MARK1, MAST1, MAST2, ME1, MECP2, MEIS2, MGME1, MID1IP1, MLF1, MTPN, MYCBP2, MYT1L, NAV1, NEK7, NELL1, NOVA2, NTM, NTS, NTSR1, NXPH1, OLFM1, OLFM3, OMA1, ONECUT2, OPCML, OPHN1, PACRG, PAK3, PANK1, PANK4, PARVA, PBX3, PCDH17, PCDH8, PCDH9, PCGF6, PCLO, PDE4DIP, PDE5A, PDZRN4, PHIP, PHLDA1, PHYHIPL, PKNOX2, PLAGL1, PLCB4, PLCXD3, PLEKHA6, PLEKHH1, PLS3, POU3F4, PPM1H, PPP2R2C, PROM1, PSD, PSPC1, PTDSS2, PTPRG, PTPRO, PTPRS, PURG, PUS1, RAB27A, RAB2B, RAD23A, RAPGEF3, RBM39, RCN1, RFK, RGMB, RGS12, RGS8, RHOB, RHOU, RIMBP2, RIMS4, RNF152, RNF2, ROBO1, RPRM, RUNX1T1, SAFB2, SAT1, SATB1, SCARB2, SCN1A, SELENBP1, SEMA3C, SESN3, SEZ6L, SFRP1, SHISA4, SIX3, SLBP, SLC12A5, SLC5A3, SLC8A1, SLITRK4, SMARCA2, SOS1, SOX12, SP1, SPATA13, SPINT2, SRSF3, ST18, STOX2, SYN3, SYNJ1, TBCCD1, TENM1, TET1, TGFBR1, TGM2, TMEFF2, TMEM130, TNR, TNRC6B, TOX, TPM4, TSHZ1, TSHZ2, TUT4, TXNRD1, UBC, UBE2V2, UBQLN2, UGCG, UNC5D, UROD, VPS13A, VPS13D, VSTM2A, WLS, YBX3, YLPM1, YPEL2, ZBTB20, ZBTB46, ZFAND6, ZFHX4, ZMIZ1, ZMYM3, ZYX

Column: mmc3.xlsx-3_MSN40_Arlotta-geneName
Genes (261): A2M, ABAT, ABLIM1, ABLIM3, ACTL6B, AFF2, AKR1C2, ALCAM, ANXA1, AP1S2, AP3B2, ARHGAP23, ARHGDIB, ARL4A, ASCL1, ASNS, ASPHD1, ATXN1, BCAN, BCAT1, BFSP1, BGN, BTBD8, C22orf42, CACNA1C, CACNA2D2, CACNA2D3, CACNB2, CAMK2B, CAMK2N1, CAMTA1, CAPN6, CD34, CDC42, CDH11, CDKN1C, CDO1, CELSR3, CGNL1, CHD5, CHL1, CHN2, CNTN6, CNTNAP4, COL22A1, COL3A1, COL5A2, CPVL, CRABP1, CSRNP3, CXXC4, DCLK1, DCLK2, DLG2, DLGAP2, DLK1, DLX1, DLX2, DLX5, DLX6, DNM3, DPP6, EBF1, EDN1, EEF1A2, EFEMP1, ELAVL1, ELF4, EMP1, EPAS1, EPCAM, EPHB3, ETFB, ETS1, FAM53B, FEZF1, FGD5, FGF14, FGFBP3, FOXO1, FRZB, FST, FZD5, GABBR1, GABBR2, GABRA2, GABRA5, GAD1, GDAP1L1, GNAO1, GPC2, GPC3, GPR162, GRIA2, GRIA4, GRIK2, GSX2, H3-3B, HCN3, HDC, HSPA12A, ICA1L, IGDCC3, IGFBP7, INA, ISL1, ITM2A, KAT2B, KCNF1, KCNH1, KCNIP4, KLHL29, LHFPL4, LINGO1, LITAF, LMO1, LMO3, LRRC17, LRRTM2, LRRTM4, MAFB, MAOA, MAP7D2, MAPK10, MAPT, MARK1, MAT2B, MATCAP1, MEIS1, MGAT4C, MGST1, MXRA7, MYT1, MYT1L, NAALAD2, NAV3, NECAB2, NELL1, NMNAT2, NOL4, NOVA2, NPAS1, NRG1, NRSN1, NTM, NTNG1, NXPH1, OLIG2, ONECUT2, OPCML, OPRL1, OPTN, PAPPA, PBX3, PCDH10, PCDH17, PCDH19, PCDH7, PCLO, PCP4, PDGFRB, PDLIM3, PDPN, PDZRN4, PEG10, PHACTR3, PHYHIPL, PIPOX, PLCXD3, PLEKHA6, PLK2, POU3F1, PPP1R15A, PPP2R2C, PRICKLE2, PSD2, PTCH1, PTH2, PTPRN2, PTPRO, PTPRT, RAB11FIP1, RAB3C, RASAL2, RASD2, RFTN1, RGS2, RIC3, RIMBP2, RND2, RPS6KA2, RTN2, RUNX1T1, SCG3, SCG5, SCN2A, SCN3A, SEMA6D, SH2B3, SH3GL3, SHANK2, SHD, SHISAL1, SIAH3, SIX3, SLC10A4, SLC12A5, SLC37A1, SLC8A1, SLC8A3, SLITRK4, SNAP25, SNAP91, SOBP, SOX6, SOX8, SPARCL1, SPATS2L, SPON1, SRRM4, SST, ST7, ST8SIA3, ST8SIA4, ST8SIA5, STIM2, STK32B, STMN2, SYP, TAC1, TAGLN, TEK, TFPI, TLE6, TMEFF2, TMEM130, TMEM132B, TMEM151B, TMEM169, TMEM88, TOX, TRH, TRIM71, TRIM9, TSHZ2, TTC21B, TTC9B, TUB, UNC5D, USP16, VASH2, VLDLR, VSTM2A, VWA5A, ZBTB20, ZBTB46, ZDHHC22, ZFHX2, ZFHX4, ZNF540, ZSWIM5

Column: mmc3.xlsx-4_MSN20_OnoratiM25-geneName
Genes (1167): A2M, AAGAB, ABAT, ABCA2, ABCA5, ABCB1, ABCB9, ABHD12, ABL1, ABLIM1, ABLIM3, ACSL3, ACSL4, ACTG1, ACTL6B, ACYP1, ADAM11, ADAM22, ADAMTS5, ADAMTSL1, ADAP1, ADARB1, ADCY2, ADCYAP1, ADRM1, AFF2, AFF3, AFTPH, AHI1, AJAP1, AKIRIN2, AKR1C2, ALCAM, ALG1, AMER2, AMPH, AMY2B, ANK3, ANKMY2, ANKRD50, ANKRD54, ANKS1A, ANKZF1, ANO1, ANXA1, AP1S1, AP1S2, AP2A1, AP2A2, AP3B2, APAF1, APLP2, APMAP, APOE, APP, APPBP2, ARF3, ARF4, ARHGAP23, ARHGDIB, ARHGEF2, ARHGEF3, ARHGEF4, ARHGEF9, ARL1, ARL4A, ARL4C, ARMCX2, ARMCX3, ARPC2, ARPC3, ARPP21, ARRB1, ASCL1, ASIC1, ASNS, ASPHD1, ASS1, ATOSB, ATOX1, ATP1B1, ATP1B2, ATP2A2, ATP5F1A, ATP5MG, ATP5MJ, ATP5PD, ATP5PO, ATP6AP2, ATP6V0B, ATP6V1E1, ATP6V1F, ATP8B2, ATP9A, ATXN1, AUTS2, B3GALT2, B4GALT5, BAALC, BAD, BAG6, BASP1, BBS9, BCAN, BDNF, BEND4, BEST1, BEX2, BEX5, BFSP1, BGN, BLOC1S6, BOK, BPTF, BRD9, BRICD5, BRINP1, BRINP2, BRME1, BTBD3, BTBD8, BTG2, C11orf58, C11orf96, C14orf132, C15orf61, C17orf75, C1QL1, C1orf122, C1orf21, C22orf42, C2CD5, C6orf62, CA11, CAB39L, CACNA1C, CACNA2D2, CACNA2D3, CACNB2, CACNB3, CACNG6, CADM4, CALM2, CAMK1D, CAMK2B, CAMK2N1, CAMTA1, CAP1, CAPN5, CAPN6, CAPNS1, CAPRIN1, CAPZA2, CARD10, CARD8, CARS1, CASP2, CAV1, CAV2, CBFA2T3, CBLN1, CBR4, CBX3, CCDC107, CCDC136, CCKBR, CCNG2, CD34, CD44, CDC42, CDC42EP3, CDH10, CDH11, CDH13, CDH3, CDK17, CDK20, CDK5, CDK5R2, CDK9, CDKN1C, CDO1, CELF2, CELF4, CELSR3, CEP104, CEP19, CEP41, CERK, CERS5, CERS6, CGGBP1, CGNL1, CHD5, CHFR, CHL1, CHMP1A, CHN1, CHN2, CHST1, CIDEB, CIRBP, CLASP1, CLCN4, CLCN6, CLIP2, CLIP3, CLMP, CLTB, CNEP1R1, CNGB1, CNOT4, CNOT6, CNST, CNTN3, CNTN4, CNTN6, CNTNAP4, CNTNAP5, COL11A2, COL15A1, COL3A1, COL4A1, COL5A2, COMMD9, CORO1A, CORO2B, CORO7, COTL1, COX6A1, COX6B1, COX7A2, COX7A2L, COX7C, CPA4, CPLX1, CPLX2, CPT1A, CPT1B, CPVL, CRABP1, CREBL2, CRH, CRTAC1, CRY1, CRY2, CRYGS, CSK, CSMD2, CSMD3, CSNK1A1, CSPG4, CSRNP3, CTHRC1, CTIF, CTNND2, CTTN, CUX2, CXXC4, CYB5D2, CYB5R1, CYCS, CYFIP2, CYTH2, CYTL1, DACH2, DCAF5, DCBLD2, DCC, DCLK1, DCLK2, DCTN6, DCUN1D5, DEAF1, DENND4B, DIABLO, DICER1, DIP2B, DIRAS3, DLG2, DLG3, DLGAP2, DLX1, DLX2, DLX5, DLX6, DNAJB2, DNAJC14, DNAJC5, DNASE1L2, DNM3, DOCK6, DPP3, DPP6, DPYSL2, DPYSL3, DR1, DSCAML1, DSEL, DSTN, DTD1, DUSP18, DYNC1H1, DYNLT2B, DYSF, DZIP1L, DZIP3, EBF1, EDN1, EDNRB, EEF1A1, EEF1A2, EEF1D, EFCAB14, EFCAB7, EGFR, EGR1, EHBP1L1, EID1, EIF2S2, EIF3K, EIF4A2, ELAVL1, ELAVL4, ELF2, ELF4, ELMO2, ELMOD1, EMC10, EMC3, EMC7, EMP1, ENAH, ENC1, ENDOD1, ENO4, ENTPD1, ENTPD4, ENTREP1, EOGT, EPAS1, EPCAM, EPCIP, EPHA3, EPHB2, EPHB3, EPS8L1, ERCC4, ERV3-1, ETFB, ETS1, FABP5, FAIM2, FAM107A, FAM135B, FAM13B, FAM167A, FAM184A, FAM219B, FAM220A, FAM222A, FAM222B, FAM50B, FAM53B, FARSB, FASTK, FBLL1, FBRS, FBXL2, FBXO10, FCHO1, FER, FEZF1, FGD5, FGF11, FGF13, FGF14, FGFBP3, FHIP2A, FILIP1L, FKBP1A, FKBP1B, FLRT1, FNDC9, FNIP2, FOLH1, FOS, FOXO1, FRAS1, FRRS1L, FRZB, FST, FSTL1, FTCD, FTH1, FTL, FTO, FUCA1, FXYD5, FXYD7, FYN, FZD5, G3BP2, GAB2, GABARAPL1, GABBR1, GABBR2, GABRA2, GABRA5, GAD1, GALNT14, GALNT9, GAPVD1, GAS7, GASK1B, GDAP1L1, GDF11, GEMIN8, GFM1, GLIS3, GMIP, GNAL, GNAO1, GNAQ, GNAS, GNG4, GNPTAB, GPC2, GPC5, GPER1, GPM6B, GPR162, GPR173, GPR19, GPR26, GPR85, GRB14, GRB2, GREB1, GREB1L, GRIA2, GRIA4, GRIK1, GRIK2, GRIN1, GRM4, GRM7, GSE1, GSPT2, GSTA4, GSTM3, GSX2, GZF1, H3-3B, HABP4, HAP1, HAPLN1, HAPLN3, HARS1, HAUS3, HBEGF, HCCS, HCFC2, HCN3, HCRT, HDAC5, HEATR5B, HECTD2, HELT, HERC1, HERC3, HES6, HIF1AN, HIP1R, HIVEP2, HMGCS1, HMOX2, HNRNPU, HPGD, HRH3, HS3ST4, HSD11B1L, HSD17B11, HSP90AA1, HSPA12A, HSPA2, HSPA8, HTR2A, HTRA1, ICA1L, IFI16, IFITM1, IFRD1, IGFBP3, IGFBP7, IGLON5, IL32, IL4R, INA, ING3, INKA2, INSIG1, INSIG2, INSM1, INSM2, IRS2, IRX2, ISL1, ITFG1, ITGA1, ITGA3, ITGAV, ITM2A, ITM2B, ITM2C, JUP, KAT2B, KAZN, KCNF1, KCNH1, KCNH2, KCNIP4, KCTD10, KCTD16, KCTD2, KCTD21, KDM6B, KDR, KHDRBS3, KIAA1191, KIAA1549L, KIF18B, KIF1A, KIF1B, KIF26A, KIF26B, KIFAP3, KIFC2, KLC4, KLF11, KLHL13, KLHL29, KRABD2, KRR1, KSR2, L3MBTL3, LAMA4, LAMB1, LAMP1, LAMP2, LAMTOR3, LDB2, LEPROT, LGALS1, LGR5, LHFPL4, LHX1, LIMCH1, LINGO1, LITAF, LMBR1L, LMF1, LMO1, LMO3, LONP2, LPCAT4, LRCH2, LRFN4, LRP1, LRRC17, LRRC32, LRRC7, LRRTM2, LRRTM4, LSM11, LSS, LY6G5B, LY6H, LYN, LYSMD1, LYSMD4, MACROD2, MAFB, MAGED1, MAGEL2, MAGI3, MAL2, MAN2A2, MAOA, MAP1LC3A, MAP3K13, MAP3K9, MAP6, MAP7, MAP7D2, MAPK10, MAPK8IP2, MAPT, MARCHF1, MARCHF3, MARK1, MAST1, MAST2, MAST3, MAT2B, MATCAP1, MBNL2, MBOAT2, MED4, MEIS1, MEIS2, MEIS3, MEX3A, MFNG, MGARP, MGAT4A, MGST1, MGST3, MIDN, MPC1, MPP2, MPPE1, MRPL21, MRPL47, MRPS18C, MTCL2, MTHFD2L, MTUS1, MTUS2, MVB12B, MVP, MXD1, MXRA7, MYL12B, MYL6, MYO18A, MYOF, MYT1, MYT1L, NAALAD2, NACAD, NALF2, NAV3, NBEA, NCAM2, NCBP2AS2, NCDN, NCOA3, NCOA6, NCS1, NDFIP2, NDRG3, NDST3, NDUFA12, NDUFA3, NDUFB8, NECAB1, NECAB2, NELL1, NELL2, NEO1, NEU1, NFKBIZ, NIBAN1, NMNAT2, NOL3, NOL4, NOS1AP, NOVA2, NOX4, NPAS1, NPTX2, NQO1, NREP, NRG1, NRIP3, NRSN1, NSG1, NT5C3A, NTAN1, NTM, NTNG1, NUDT14, NXPH1, OCIAD2, OLA1, OLFM1, OLFML2A, OLFML3, OLIG2, ONECUT2, OPCML, OPRL1, OPTN, ORC4, OSBPL3, OSBPL8, OSTM1, OTUD5, PABPC5, PACRG, PACSIN1, PAFAH1B3, PAG1, PAK3, PAK6, PARP2, PBX3, PCDH10, PCDH11X, PCDH12, PCDH17, PCDH19, PCDH8, PCDH9, PCDHA3, PCDHA9, PCDHB10, PCDHB12, PCDHB2, PCK2, PCLO, PCP4, PCSK2, PDCD10, PDE4DIP, PDE5A, PDGFB, PDGFRA, PDGFRB, PDLIM3, PDPN, PDZD4, PDZRN4, PEG10, PELI1, PET100, PFDN1, PGBD4, PGBD5, PHACTR3, PHYHIPL, PI15, PIEZO1, PIGT, PIK3R3, PKIB, PLAAT3, PLCB4, PLCXD3, PLD1, PLD3, PLEKHA6, PLK2, PLXNA4, PML, PODXL, PODXL2, POMT1, POTEF, POU2F2, POU3F1, PPM1B, PPM1H, PPME1, PPP1R14B, PPP1R14C, PPP1R15A, PPP1R2, PPP1R21, PPP1R9A, PPP2R2B, PPP2R2C, PRDM10, PRDM12, PRDM2, PRDX5, PRICKLE2, PRKAB2, PRKAR1B, PRKCZ, PRKX, PRMT6, PRMT8, PRNP, PROCR, PROSER1, PRR5, PRRG3, PRSS12, PSAP, PSD, PSD2, PSMA2, PSMA6, PSMC1, PSMC2, PSMD9, PTBP3, PTCH1, PTH2, PTMS, PTPRB, PTPRM, PTPRN2, PTPRO, PTPRS, PTPRT, PWP1, PXDC1, R3HDM2, RAB11A, RAB11FIP1, RAB11FIP4, RAB2A, RAB2B, RAB3C, RAB40B, RABAC1, RAC3, RADIL, RADX, RAMP1, RAP2A, RAPGEF4, RARA, RASAL2, RASD2, RASSF2, RBFOX1, RBM18, RBM24, RBM4, RBM4B, RBM5, RBP1, RCN2, REC8, REEP2, REEP5, RELL2, REM2, RFTN1, RFX3, RGS2, RGS5, RHBDD2, RHOB, RHOBTB3, RHOT1, RIC3, RIMBP2, RIMS4, RING1, RNASET2, RND2, RNF10, RNF111, RNF112, RNF141, RNF146, RNF180, RNF19A, RNF2, RNF44, RNFT2, RPL15, RPL37, RPL41, RPRD2, RPS11, RPS27A, RPS29, RPS6KA2, RRAGB, RRAS, RTN2, RTN4RL1, RTP1, RUNX1T1, RYR3, S100A10, S100A11, S100A16, SALL3, SAMD11, SAMD14, SATB1, SCARB2, SCD, SCG3, SCG5, SCN2A, SCN3A, SCRT2, SDCCAG8, SEC31A, SEMA3E, SEMA3F, SEMA6D, SENP5, SEPTIN4, SEPTIN8, SERINC3, SERPINB8, SESN2, SGSM2, SGTA, SH2B1, SH2B3, SH3GL3, SH3RF3, SHANK2, SHD, SHF, SHISAL1, SIAH3, SIX3, SKP1, SLC10A4, SLC12A5, SLC17A6, SLC22A15, SLC23A2, SLC25A25, SLC29A4, SLC35A2, SLC35B1, SLC35D1, SLC35E4, SLC35F3, SLC37A1, SLC38A5, SLC44A5, SLC5A10, SLC7A1, SLC7A2, SLC8A3, SLITRK3, SLITRK4, SMARCA2, SMARCA4, SMARCAL1, SMARCE1, SMDT1, SNAP25, SNAP91, SNN, SNRNP200, SNTG1, SNX29, SOBP, SORBS2, SORCS3, SORL1, SOWAHC, SOX12, SOX21, SOX6, SOX8, SPARCL1, SPATS2, SPATS2L, SPMIP2, SPOCK2, SPON1, SPRY2, SRC, SRCIN1, SRRM4, SRSF6, SS18L1, SST, SSTR1, ST18, ST7, ST8SIA3, ST8SIA4, ST8SIA5, STAT3, STIM2, STK32B, STMN2, STX2, SUGP2, SULT4A1, SUMO2, SUOX, SUPT20H, SYBU, SYN3, SYNGR1, SYNJ1, SYNPR, SYP, SYT17, SYT4, SYT7, TAC1, TACC1, TAGLN, TATDN2, TBC1D24, TBCA, TBCB, TCF12, TEK, TENM1, TES, TESK1, TFPI, TGFB1I1, TGM2, THAP2, THSD4, THTPA, TIMP2, TIMP3, TLCD3B, TLE2, TLE5, TLE6, TLR5, TM2D3, TMBIM4, TMEFF2, TMEM130, TMEM132B, TMEM151B, TMEM158, TMEM169, TMEM229B, TMEM59, TMEM59L, TMEM88, TMSB10, TMX4, TNRC6B, TOM1L2, TOMM20, TOMM7, TOX, TP53INP1, TP53INP2, TPD52, TPM1, TPRG1L, TPST1, TRAPPC6B, TRH, TRIB2, TRIB3, TRIM36, TRIM52, TRIM67, TRIM69, TRIM71, TRIM9, TRNAU1AP, TSC1, TSHZ2, TSPAN17, TSPAN7, TSPYL2, TTC5, TTC9B, TUB, TUBB2A, TUSC3, TUT7, UACA, UBA52, UBC, UBE2G2, UBE2H, UBE2J1, UBE2L6, UBE3A, UBE4B, UBN2, UBXN6, UGCG, UGGT1, UNC13B, UNC5D, UNCX, UPF3A, UQCR10, USP11, USP16, VAMP3, VAMP7, VASH1, VASH2, VAT1, VAX1, VCAM1, VEZT, VGLL3, VHL, VLDLR, VMA22, VPS13D, VPS37B, VSTM2A, VSTM2L, VWA5A, WDFY3, WDR1, WDR13, WDR7, WDTC1, WIPF2, WNK2, WWTR1, ZBTB17, ZBTB20, ZBTB41, ZBTB46, ZDHHC11, ZDHHC22, ZEB1, ZFAND6, ZFHX2, ZFHX4, ZFP14, ZFP62, ZHX1, ZKSCAN7, ZMAT2, ZMIZ1, ZMYM3, ZNF10, ZNF197, ZNF211, ZNF230, ZNF234, ZNF248, ZNF285, ZNF286A, ZNF300, ZNF311, ZNF319, ZNF322, ZNF397, ZNF429, ZNF490, ZNF532, ZNF540, ZNF547, ZNF562, ZNF599, ZNF630, ZNF641, ZNF654, ZNF697, ZNF713, ZNF737, ZNF74, ZNF776, ZNF804A, ZSCAN9, ZSWIM4, ZSWIM5, ZSWIM6, ZSWIM8, ZYG11B
